Paper: PMC4770764
Gene lists read by software from the paper's tables and supplementary files (Rummagene). Names were converted to human gene symbols, whatever the organism studied; row order is not kept.

Column: oncotarget-06-39165.nxml--Gene_symbol
Caption: with the expression of 24 mRNAs with r ≥ 0.6 or r ≤-0.6 (Table **3**)  Correlation between miRNA and mRNAKCTD11EXTL2XRCC4ITPR1SELMGRNSIN3AFBXO11TMPOBUB1MCM4RPS6KA3BUB1BHIST1H2ACTNIP2GINS2EPB41L2WEE1GCLMMCM6STRNRAPH1ACTR2RMI2
Genes (24): ACTR2, BUB1, BUB1B, EPB41L2, EXTL2, FBXO11, GCLM, GINS2, GRN, H2AC6, ITPR1, KCTD11, MCM4, MCM6, RAPH1, RMI2, RPS6KA3, SELENOM, SIN3A, STRN, TMPO, TNIP2, WEE1, XRCC4
